Paper: PMC8105087 (part 3 of 4)
Gene lists read by software from the paper's tables and supplementary files (Rummagene). Names were converted to human gene symbols, whatever the organism studied; row order is not kept.

Column: table3.xls-SOAPfuse-gene1
Caption: Click here for additional data file
Genes (1357): KXD1, GALE, NNAT, FUT8, PRC1, CALM2, ADCY3, APEH, FANCD2, KCNIP3, CHGA, FBXO30, C2CD3, SIDT2, GP6, CD34, AFF2, ATP5F1E, CRTC2, APAF1, MSANTD3-TMEFF1, RASSF4, NDUFB8, SANBR, BCAP29, SRPRB, MAPKBP1, ALK, GARIN1B, FANCG, FAM162B, HNRNPA1L3, NBAS, NTRK1, CEACAM3, ARRDC1, CPEB3, MRPS2, SFPQ, PPP2R5C, KIF1A, KMT2D, MYEOV, COQ3, ACAD10, ITFG2, BRCA1, NXPH4, NARF, SERF1A, GNPDA2, CUL7, JAKMIP1, MAB21L1, F11R, PDE4C, LGR4, TBCEL, SPMIP6, CLEC4A, PARP6, INMT, GSDMB, HSPA1A, SERF1B, PFKFB4, HIPK4, SETBP1, PCDHGB2, ESRRA, C4orf36, CTTNBP2NL, RHOT1, FTL, NXF1, PDCD2L, EHD2, GAP43, CHGB, METTL23, PRKAA1, MARCKS, ERAS, IL20RB, MAPK1, DUSP6, SOX7, NIT1, MARCKSL1, ACVR2B, CYTH1, SLC6A16, ARHGAP17, IFT52, AOAH, DDX5, ICA1, ELMO2, CAMTA2, RNASET2, ARFIP2, FBXL16, MLYCD, MECOM, OCM, SQLE, DNAH2, DUSP19, UQCC4, ADCK2, PMPCB, LZTS3, ALYREF, VPS35L, DMPK, RAI1, CCNI, E2F1, IQGAP1, KBTBD2, FAM24B, RMC1, ERGIC1, ALG3, TFAM, TPPP3, RASA4, ALKBH1, CAVIN4, GDI1, ASL, RBM47, ARAP3, CDC42BPB, FIP1L1, NUDT19, CHERP, AKT2, HECW1, COL1A2, COQ8B, RETREG3, ARL6IP4, ACYP2, PDCD7, OXTR, C19orf53, CRELD1, CNPY2, SNRPB, ABLIM2, ORC2, DPYSL5, TUBB3, C2CD4D, PPP6R1, HSD17B4, FOXH1, BLOC1S6, NGRN, SLC25A3, RPL4, COL1A1, FOXP2, ORC1, DIAPH1, HSP90AA1, CYRIA, PRKAR1A, ADAM8, CERS1, MAML1, PTH2R, CNPY3, LHFPL3, CHPF, LSM1, B4GALNT1, LMF2, ADD2, GALT, TLL2, GEMIN7, CSNK1E, PAQR6, EEF1G, RIGI, DENND6B, CHFR, ADGRG1, COASY, EIF3C, TGOLN2, RC3H1, DENND5A, TBC1D16, PTMS, MRNIP, MDP1, GNL2, BACE1, OFD1, CITED1, SUPT20H, LRIG1, AATF, DYNLRB1, CD74, GTF2H3, PIGG, DYRK1B, ATP6V0B, ACOT7, WDR97, RBM4B, IL11, CXorf65, ARCN1, NIT2, GNAS, PIP4K2B, OSTC, GPHRA, ATAD3B, EEF2, GRIA1, FRZB, TMPRSS5, COL4A2, EPB41L4A, AQP10, RBAK, LRRC24, PRPSAP1, AP4B1, COLEC11, AKAP8, CAMK1D, AVIL, KATNAL1, KIFC2, ADCK1, GABRE, AP5S1, PSPH, BRWD1, AGBL3, ABCA2, INSL3, PINX1, GPRASP3, HMGB2, EDC4, CNTNAP1, ADGRG7, RUSF1, HYDIN, ENTPD4, ARHGAP4, ANXA1, RIPK1, HOXC10, AADAC, LYZ, LRCH4, AOPEP, SNURF, ARL17A, CTSA, INAVA, LTV1, MAN2C1, FLACC1, FGD5, MIF, SYT1, FAM193A, CHRNA5, GFM1, FAM174C, ROGDI, SLC10A3, ARMH3, LCP2, ANTXR2, ANO2, ATF7IP, RERE, PACRGL, MYO1G, CATSPER2, LRRC69, CBX5, FSTL1, DHRS1, FXYD6, CDRT4, COQ9, EMC10, CYP27A1, MAST2, NANP, OSBPL1A, ECI1, GRK3, CLCN3, HPX, CNIH2, NOLC1, MEIOC, LRCH3, ACCS, IFI35, CHMP1A, FARP1, CLK2, GALNT16, CREBZF, FOS, BCL10, DHRS13, MISP, ACTG2, FBXL18, NAT14, ATXN1, B3GALT5, JAK2, CRIP1, ANO8, ADIPOR1, AMFR, OPRK1, NAP1L1, RBM14-RBM4, SPATA45, EZH1, TRAPPC14, CAMK2G, CHMP4A, CLK1, TM9SF1, ZNF16, REX1BD, STAU2, ADAMTS10, LMO7, TFDP1, MAP2K5, PSPC1, KRIT1, GTF2F2, ARID3B, ESPNL, C1D, FOXO3, EMC3, RARA, ASGR1, INHA, NCSTN, GTF3C2, GLRA3, ADM, CIC, ACRBP, D2HGDH, ATP6V0A2, KLF5, ANP32B, GREB1, CYP2E1, EFHC1, CALML4, RETREG2, DDX17, MC2R, GATA2, POLRMT, CHCHD1, SLC13A3, SLC71A1, PFAS, SMKR1, KIN, NRP2, PHKG2, SLC25A10, HPN, FADS1, NEFH, CERK, C8orf76, CREB5, L1CAM, GABARAP, CTTN, GRM8, SLC39A6, MADD, GPATCH8, GLI1, GGCT, CPAP, DPP8, ATP2B1, SHPK, DUSP26, ADISSP, SLC22A7, NPM1, SFT2D2, MERTK, IL18BP, CXCR4, IFT80, RPL24, SMIM17, LDLRAD3, EXOC4, DDX56, TFDP2, C1orf216, MYCN, ABTB1, ATXN1L, CHMP2A, MC1R, LSP1, CYB5B, DDRGK1, ATF2, PPP1R21, BMPR1B, NCBP2, LTO1, LGALS1, ERAL1, GPRIN1, TSLIG2, ETHE1, RLIM, B2M, DGAT1, PCMTD1, AURKC, PPP1R8, CLIP1, LRRC75A, MMD2, CDR2L, ASPG, HPCAL1, FAAH, HMGB3, CDKN1C, ACR, ICA1L, ATP2C1, CDK4, RNF4, RPS9, ZNF429, CHDH, STX5, PHOSPHO2, ARMC6, GNAZ, MLLT6, BEX3, BST1, HNRNPL, CCNL2, ARHGAP1, BAAT, FCHSD2, CCDC15, NCAM1, FBXO22, APLP2, GIMAP8, SAFB2, HLA-E, CHD5, LDB3, CABP1, C16orf46, RHOT2, BNIPL, DEDD2, STARD3, LIMD2, LEAP2, EIF2B4, CEP43, MAGIX, NPM2, MYT1, AACS, ELOVL4, CADM3, RAMP1, IMPDH2, DNAJC5G, AMH, APOBEC3D, CCDC6, CDK10, HSPA1B, COX5A, ANKFY1, BATF3, ATG4B, ADPRHL1, RAD51C, GNG4, BLOC1S1, LYSMD1, ANAPC1, SNAPC3, LRRC37A3, ACOT8, FAM156A, CCDC62, MNAT1, OTULINL, CYBB, ATG10, NCDN, HNRNPA1, C7, HEXIM1, CCDC183, CTSC, COPS6, UBB, POLR2J, TRAIP, CCDC116, TAGLN3, MRPS5, CLEC4M, FTCD, ARSG, GUCA1B, OXLD1, DEF6, FOXJ3, APBB1, NDRG3, FNDC3A, DTD1, RABGGTA, ACACA, RTL9, BEND3, IFRD1, COPRS, PTPRR, L3MBTL1, KCNK7, ANKRD12, THSD1, CD209, MAZ, HNRNPDL, DRD4, NTN3, ZNF544, ARHGAP11A, EMG1, FAM13C, LYG1, RPL39, CDK14, EEF1D, CASC3, DNAH11, FAM20C, PPP1R36, COL7A1, DPRX, CAPN10, KLF16, BCAP31, COL3A1, CRY2, CENPK, MET, COQ8A, ARPP19, PSMD11, EHBP1L1, SPMIP5, ARF3, TAF13, FN3K, FRMPD3, CRLF3, ZNF443, TMC2, ALDH8A1, CCDC17, FMO5, AGT, DNAJC5, PMF1-BGLAP, AGTRAP, BRD9, CEP120, ADSL, ENOX1, HSD17B10, SLC35E4, C1orf56, RAB11FIP4, CLK4, FCHO1, PIGT, ANK2, FUS, STMP1, GGA1, EXOSC4, KIAA0753, AUTS2, LAMTOR5, CADM4, MYOZ1, DDX6, MDM2, MED25, BLTP2, KANSL1, EIF4G2, SHISAL2A, MKRN3, IDS, MAPK7, VEGFD, MRPS18A, PEAK1, GALNT8, IPO4, ANAPC15, CPNE2, MIB2, DNAH1, GRAMD1A, STYXL1, HEPHL1, KNTC1, MTMR11, ARMC9, PFKP, GAB2, RPL3, B4GALT5, C3orf62, RNF181, FGD2, MFSD6, GCN1, HAS3, CYFIP1, AGAP6, NBR1, TOGARAM1, ACAT1, LRP2BP, PPIL4, TMEM126A, CARD9, GPT, AIFM2, DBN1, ALCAM, NBPF10, HID1, PARN, POGLUT2, SAMHD1, HNRNPM, CELF6, PIK3C2B, HDAC5, ADAP2, DUSP3, ITPK1, NDUFV3, C20orf203, LRRC14, HSPE1, JADE1, BRK1, C3orf22, UBA2, CELF4, PPIB, MAPT, SH3BGR, AMZ2, ARHGEF17, CCDC88B, C1QTNF9, CPLX2, CCDC200, FKBP8, CCDC40, CLDN11, JPT1, C1QTNF12, LMAN2, NUDT17, MBD3, CTBS, DNAJC25, GDPGP1, PREP, KLF12, PSAP, HP1BP3, LAMB1, RBM3, BZW2, FXN, ITGB1, CER1, ENKD1, DSE, NDRG4, NEDD8-MDP1, IHO1, KCNN3, KDM4B, NDUFS5, TMEM196, PPP6R2, PMS2, MEGF10, DPM2, RRM2, CD68, ACSL6, GMCL1, SELENOH, DDX42, DR1, GAK, CSNK1A1, ADAM9, LRRC71, TBC1D26, ETV2, FAM168B, PIWIL2, COX16, PRR11, AP3S1, COMMD2, ILF2, ITGA3, CNOT8, RPS14, NCOR2, CCDC30, BUD13, KAT6B, FAM228A, ILRUN, CFL1, FES, AOC2, KIFC1, ELAVL1, MRM2, CEP63, RHBG, MRPL10, DNAJC25-GNG10, FLOT2, ALKBH5, ARL17B, LPIN1, EXOSC7, IQUB, LRBA, PTMA, IRGQ, KIAA0408, MICALL1, CNST, RBM10, CASK, MAP2, MXI1, ERC2, PRPH, IGF2, ATP6V0C, KCTD10, CMTM4, ATP1B2, CLTC, NOVA2, CIAO2B, FRS2, CAPS, DDB1, HSP90AB1, CLN5, PMF1, BICD1, GOLM2, CD79A, GRPR, MAPK1IP1L, TMEM132C, NPRL2, CTNNB1, TAFA5, BMERB1, SMTNL1, ABHD14B, CNTNAP2, FOXC1, HSPA4, GFPT1, CYB5R4, BMS1, GYS2, MIGA1, RPL38, AXIN2, CCM2L, MROH7, ORAI3, DHDH, KLHL23, ASAP1, POLR2J3, EBNA1BP2, HARS2, KPNB1, KSR1, HAPLN3, NAIP, RINL, C1orf122, PISD, DLK1, KLK4, AGO1, AGTR1, CREBL2, PARVB, BRD2, POLD1, BCKDK, MED12, EPYC, MTURN, EEF1A1, NACA, MFSD2B, CENPL, PIK3R1, CISD3, LANCL3, FADS2, CSNK1G1, ANKRD34A, LDLR, NIBAN3, ZNF709, SET, KIF5C, FAM53C, AKIRIN1, APP, MND1, CUEDC1, HBA1, CALD1, CUZD1, ANAPC16, AKT3, ATAD2, MBTPS1, CTDSP2, HACE1, ACTG1, ATP8B2, CDKL1, ANKAR, HIKESHI, MTHFD1L, R3HDM2, IFT38, EPHX1, RTRAF, CIB2, HNRNPA2B1, MED22, SV2A, OVGP1, SPMIP8, POLR2J2, CKLF, CDC23, NPR3, LSM10, EIF4G3, PCBP2, ASPDH, TAF10, FLVCR1, MANBAL, ARHGEF5, JAG2, RACK1, PRKN, TOGARAM2, ICAM1, GLI4, GANAB, PIAS2, BAG2, FOXR1, NT5DC2, MED16, GNB1, NFE2L1, LARS2, DPP3, RBFA, CRKL, EEF1AKMT3, LCAT, NCK1, TLE5, JUND, RAB6A, CNR2, ATP5MC2, ACAD8, HDGF, CCDC159, PGM2L1, CLPTM1, RPS18, CFLAR, CSRP1, DDX1, CORIN, CAMTA1, KCNK3, CSDE1, KLHDC3, CELSR3, COX8A, GTF2F1, CD81, GBE1, ACIN1, MAP6D1, CCDC57, PRCD, ABCB8, LRRC8D, RMP64, DSN1, ANKDD1A, GAL3ST1, LRRC37A2, RPL28, AMT, FXYD2, IGSF22, CHLSN, TONSL, SLC40A1, PBXIP1, BEST1, KATNAL2, DSCAML1, ADGRB3, B3GNT2, GAPDH, CTSD, MOAP1, CCDC88C, ADCY1, CHCHD2, MTX2, CELF5, CCDC32, ATP1A3, EPM2A, CXXC5, ARHGDIG, FKBP9, TEKTIP1, CFD, CDH3, CHD4, SMARCA2, CETN3, ARPC4-TTLL3, SLBP, HBA2, A3GALT2, C19orf18, CARM1, MRPS16, CHP1, PNMA2, CUL3, CASZ1, KCNK4, ARID3C, EPS15, AGAP4, ADAR, GATD3, SRRM2, CFAP53, DNA2, FARSA, CDC42EP2, ATXN3, METTL16, DIABLO, IFI27, AMOTL1, ATP5PD, NFATC2IP, KCNIP2, ARIH2, ACTL6B, PRPF19, PACS2, DCAF7, CD300LG, BAIAP2L2, NKTR, TBC1D23, NAA15, GKAP1, CCNC, DHX37, EIF4ENIF1, PM20D2, NEDD8, CFP, LIX1L, RPS27, ABR, GARRE1, FOXO6, PAK2, KCNT2, SETD5, ART4, NOL6, RRM2B, SAXO4, PINLYP, PPARG, GAL, ARL6IP1, MANBA, DBH, CZIB, PM20D1, RTN4, RUNDC1, MPDU1, MYEF2, SYTL4, FBRSL1, ARPC4, ACER3, CEP78, PRRT4, KLHL22, CHRND, DGCR8, STEEP1, INTS3, TUBA1A, NUCLEOLIN, GNG10, SAXO6, GPR153, OS9, CALR, FAM156B, HMGB1, BBS2, LPAR2, LZTR1, NABP2, HOXC4, KCNQ4, GON7, ZKSCAN8, RBM4, EIF4A1, SPATA33, CHCHD10, CLIP3, FAF2, BCL2L2, CD44, ARL16, ZDHHC12, BDH2, ADORA2A, MTCL3, EIF3CL, HGD, MRPS31, ORAI2, EBP, CHCHD3, ADRM1, DDI2, TMEM107, ABHD16A, FBXW12, HIC2, MON1B, DNAJC5B, EPB41, PHKB, ARHGEF3, CENPM, RREB1, HTT, MATR3, ADIRF, CPNE7, CDK5R1, KDM4A, INPP5K, CCDC146, ALKBH6, EOGT, NFATC3, ZFP41, MYH7B, FGFR2, FKBP1A, MAP1B, PLEKHO1, EFCAB7, LMO1, ARHGEF2, CENATAC, NPEPL1, GPX4, B4GALNT3, SMARCA4, PRMT7, COQ4, TAOK2, FAM185A, SYNGR1, GALNT14, CORO1C, NDUFS1, NAXE, AMER1, SERPINF2, MSX1, B3GNT9, CNPY4, KLC1, GNB3, CSMD1, CAPN15, CDH8, CLDN15, ECD, PCYT1A, IRF1, ARID3A, RPL14, RPL11, DBX2, KIF1B, DNAJC18, ZNF286A, HNRNPH1, DRC5, PUS10, ALG8, NUMA1, DCPS, GART, CTDSP1, TMEM94, TBK1, LIME1, TPPP, GMIP, C1QTNF2, TUBB, COL11A2, BCAS4, MAPK15, BLOC1S2, NFATC4, MED15, ABRAXAS1, BICD2, CDIP1, ASTL, NRSN1, ADAMTS13, MMP24OS, DYNC1LI2, CCND1, VN1R1, AGBL4, ACTB, ERBIN, FAM53B, BRS3, FRMD8, ATP1B1, FOXK2, TRAF3IP2, FNTA, MTHFS, IDH3G, ARHGAP23, ALG14, BRD4, NME1-NME2, SERBP1, ELAVL4, NUP107, POR, MINPP1, RBM5, APBB3, RPS19, CLSTN1, FOXRED2, ACTN4, BAG6, CEP104, HIVEP2, EAF2, CRIP2, MTG1, ACYP1, CCDC126, CNOT2, TMEM131L, CTNNA2, GLRA2, CDC42EP4, COLQ, PXT1, PCBP4, LIMK2, EIF4E3, GLRX, ATP6V1C1, ESAM, PAN2, NME2, HSF4, PACSIN2, LRRC47, BPTF, HNRNPC, UMAD1, CAMK2B, RBMS2, SLC66A2, BASP1, AP1S2, CPSF6, PLPP5, KIF15, DNAJC17, MRC2, DHFR2, COX6A2, CPQ, OAZ2, EXD2, ATP6V1B1, CDC25A, MVP, FGF4, PPCDC, FAM111A, FAM222A, DUT, ILF3, DDX39B, AMACR, ADGRV1, SOS2, CCR10, EARS2, EIF3D, CTNND1, ETFB, NOXRED1, GTF2IRD2B, H2BW2, FLYWCH1, DIS3L2, ELOVL1, CTNNBL1, BST2, MED20, IGFBP7, C1QTNF9B, BBS7, BCDIN3D, ANKRD40, ALB, PXYLP1, MAP3K21, CFAP298, RBM23, EDA, EML6, DYRK4, CNKSR1, SERPIND1, FTH1, UQCR11, SUMO3, MINAR1, ELK1, DHTKD1, RPL13A, CNRIP1, HELZ2, DCTN2, ATXN2L, GABRR2, MANSC1, RPL19, SORCS2, INS-IGF2, ASB16, ARL10, GAL3ST4

Column: table3.xls-SOAPfuse-gene2
Caption: Click here for additional data file
Genes (1386): RPL37, PCMTD2, FAM89B, NUTF2, HDAC3, WNK3, TMEM127, MBOAT1, P4HTM, LRRC17, ZNF772, VWA1, PRDM6, NDUFA9, XKR6, PNISR, CYP27B1, SGK2, RRAD, TUBA1A, MPP4, SEMA6C, NADSYN1, FIS1, SCRT1, TBC1D16, RRM2, TTLL13, TRIM28, YIPF7, NOL10, PIGZ, TSPAN3, SLC25A44, MUC20, SS18, SPATC1L, HOOK3, SPSB4, NCKAP1, FKBP11, RAB4B, CLSTN3, RYR1, RIMBP2, CTSZ, IGF2, PPRC1, PANX1, CAVIN1, SOCS5, TTLL5, PSME3, PPP3CC, SIGLEC1, PPIL3, FAM163A, MIPEP, HSD17B1, TRA2A, SPNS1, VHL, TINF2, ZNF451, RMDN3, TYSND1, MAN2A2, SRC, DMC1, THAP11, ELMO1, SEC62, SRRM2, IL17B, RANBP9, CPB1, UBXN1, NECAP1, NTAQ1, RGN, GREB1, PTMA, ISLR2, CWF19L1, STAC3, ZYX, TMX2, PRR19, GPAA1, ROCK2, MYO18A, RSPH14, WASF2, HLA-A, LTO1, STX5, CENPE, WDR77, CACFD1, PRPF39, SELPLG, MRPL24, SLC35E2B, ZNF793, USP45, NAPRT, TMEM59L, SPIB, HPCAL1, SERPINB9, PPP2R3B, FBXO30, RAPGEFL1, SMN2, DDIT3, CMTM1, PLA2G15, UBE2G2, SNRNP27, ZNF22, ZNF503, TMEM151A, OSBPL2, UBE2J2, FOXP1, SBK1, OTUD6B, SUGT1, GPX7, GCSH, USP34, CLPTM1L, C1QTNF3, FXYD6-FXYD2, RPL13A, TNRC18, TANGO6, TMEFF1, TAF11, TFR2, UBE2J1, XRCC1, QTRT1, SPRYD4, SNX11, PCDHGC5, MEFV, TNR, PSPH, PDPK1, MRPL2, EXT2, HACL1, EXOC4, PTGR3, KLHL30, PLAUR, SLC39A9, UBE2Q2, PCDHGA4, NDUFC2, PPCS, SPRY1, DEMA1, NME1, VAPB, TFAP2E, PTRHD1, IL2RG, NFYA, SPC24, MINK1, DCUN1D2, MGA, TANC2, GLYCTK, RIPPLY2, SYCE1L, ECSCR, NMT2, RCL1, BRD3OS, GNG5, PIGX, FCHSD2, CSNK1D, ZNF804A, ZFP90, TP53RK, TBC1D25, SON, LZTS3, SMG1, NHLH1, HNRNPL, SNURF, MTCL2, TEAD2, ZBTB1, MBD6, GFOD2, OXLD1, ASNSD1, COMMD1, MTCL3, HAPLN2, PILRB, GPBP1L1, INCA1, FLNA, TMEM18, TH, SLC2A4RG, ATP8B2, SIMC1, CLK3, TNS1, GLB1L3, TUBB2B, ZNF776, ING4, NBEA, PROM2, GLI4, PTCD1, MBD3, RAB33B, LOXL3, SURF1, KRABD5, TPPP, PPARD, TAGLN, RIMS3, FLOT2, SPG7, SRF, NEBL, TPI1, NDUFA5, RAB40B, SLC16A4, UPB1, LIMD1, UBE2F, USP36, SMN1, MAP3K21, NOC4L, RRP36, VPS28, WDR81, RANGRF, CCDC66, NOMO3, PPP1R16A, SYS1, TSSC4, MISP, PCDHGB7, NPM1, RPS6, DUS4L, PDE6G, SPTBN2, HNRNPM, UNC79, ORC6, RDH13, SERPINA1, GARIN1A, DCTN3, HIVEP1, MXD3, NMRAL1, PEX13, SPARC, C1QTNF9B, CCDC154, CRY2, SKOR1, POC1B, NREP, UGCG, SLC48A1, XCL1, SARM1, ZC3H12D, MXRA7, ZNF264, R3HDM2, MKRN3, TUBGCP5, BPTF, PDAP1, TMEM213, RPL4, YBEY, TMSB10, CATSPERZ, SLC10A6, ZNF593, UBR4, CEP112, NAA60, ZNF71, TPP1, VAX2, NECAB3, BCL2L15, SHOX, STK38, CIRBP, SPOCK2, SUB1, NSD3, CFAP70, SYNCRIP, OPHN1, PPP2R5E, SNCG, ZNF66, MPDU1, NDST2, SCRN2, P2RY6, UBB, SCN1B, SF3B2, ZNF134, STK11, TLN2, TTC4, OBSL1, TRIM54, GNB2, WNT2B, PDZD4, TIMM23B, PCDHGB2, STK40, PIGB, SIK1, PHRF1, PRKRIP1, GDF1, TAB1, MAP2, PKM, PCDHGB1, EHMT1, RPL26L1, NIT1, MED8, TMEM184B, PPP1R37, HMGCL, PARL, YWHAZ, RASA3, HOXC4, TMEM132C, TMSB15B, TUB, GSPT1, FRY, REXO1, RAB5B, PARD6B, UQCRQ, ODC1, RNF126, MAVS, LUC7L, ORC2, ASIC3, PCDHGA8, TMEM140, NSG2, STX8, PPIP5K1, SLC35G2, SLC25A10, TIRAP, ZNF589, ZBTB11, SDF2, TTLL1, INMT, SPTBN1, DENR, VMAC, ZNF485, PLEKHO2, ZNF506, ZNF286A, PCDHGB6, VRK3, CNTNAP2, XKR7, PHLDB1, RASA4, C3orf70, GPC2, PMVK, MAGOH, HP1BP3, HSD17B12, DDX18, FAM228B, NOL3, PRRT3, NUCB1, XRCC6, HEXIM2, WWTR1, TRADD, HOXC6, FREM1, UCP3, LRFN1, UQCR11, NMNAT2, HDLBP, DRAXIN, SLC33A2, FLYWCH2, NPAT, ZNF701, CS, LARP1, FAM120B, ITIH2, ZRANB1, THBS2, UBE2G1, PRRT2, TADA2B, ICMT, FAM168A, SLC38A6, MIER2, RPP25, PARP15, MBLAC1, PCDHGB4, DDX6, MTG1, LAPTM4B, RPS19, VDAC2, CPSF4L, KDM3B, ZDHHC11B, ZFC3H1, NEDD8-MDP1, PRKAR1B, NLRP1, ZZEF1, ZMYND10, LMCD1, USP9Y, VPS53, LCOR, ZNF843, ZNF662, SANBR, VAT1L, GNMT, KATNAL1, TOPORS, PCDHGA10, UBAP1L, MAGOHB, ZSWIM8, LLGL1, ARHGDIA, NEURL1B, NISCH, VPS45, CTNND1, ZNF738, ZNF517, SMARCC1, TDRD9, POLG2, KISS1R, STXBP1, TRIM52, PIR, MBOAT2, LYZ, PCDHGA1, TMPO, PSPN, MAML2, PDE4DIP, PHTF2, SLC25A42, TMEM141, RNF4, KMT2C, RUSC2, TRIM59, RHBDD2, JAK3, NDUFB2, TACO1, MFGE8, SAMM50, DPP6, ST8SIA5, EPHB1, WDR41, PCDHGA2, SUN1, PPP3R1, KLHDC8B, TFG, GET1, NKRF, LIX1L, VCP, SMIM26, TGM1, YBX1, TUT4, CCDC200, RBM12B, LRRC23, SERF1B, RAP1B, CLN6, ZNF514, RPS11, NOL12, TBC1D9B, WDR82, CLSPN, CALM3, SSBP3, TTLL4, PCBP3, TSTD1, POLR3C, SLC7A6, PES1, PAPOLG, IQCN, TACC1, LSM14A, QRICH1, PAN3, PADI2, KRT24, GGA2, RAB3C, RHOF, P4HA1, HCK, UBXN2A, UBE2H, NAGLU, MAF1, TM9SF3, RPL15, LHFPL6, PCDHGA6, SLC27A3, CTDSPL2, XRN1, RNF185, TMEM178A, IRAK4, VPS13C, PTPRN2, SLC9D1, IPO4, SLC39A1, SLC25A16, WDR90, RPL32, CAMK2N2, TNNT3, UTP6, SGCB, MLH3, GAK, FXYD6, NUMBL, NUDT14, YIPF4, SMC5, TMUB1, RPS12, PNCK, ZNF343, SH3BP2, SEL1L, RPL13, PITPNC1, SMC6, GPATCH8, SLC25A6, TERT, TMX1, SSRP1, IPPK, SLC15A2, FBL, NELFE, SLC29A1, STX4, PLXNB2, SLC45A2, LAS1L, KIAA1614, WDR43, MYT1, PSAP, ZNF510, PALM, PIGL, NBAS, RBMS1, TBC1D26, RBPMS2, LSMEM1, MNT, VAT1, STK11IP, KANSL1, ELANE, OTUB1, UGGT1, SPEN, SQSTM1, PDLIM7, SHISA5, IFI27L1, SCML4, CPSF6, TMEM165, TJP2, MATCAP1, OSBP2, NEDD8, GAL3ST2, SPRY4, SCRG1, RGS5, MLLT11, WDFY4, RSKR, TBX19, FUCA1, MBD1, MBLAC2, PTGDR2, NSUN4, LOXL2, RNPS1, SPTLC2, SETD1A, CNTFR, MAP4K5, NBPF1, RADIL, VSNL1, CUL5, EEF2, ZFHX3, EZH1, HSPA1B, OCLN, PRDX6, TSPAN6, RPS15A, PAFAH1B2, C6orf47, IAH1, UBE2D3, XKR5, PITPNM3, RNF123, RAB9A, ZNF780A, RABAC1, WDR74, SHANK3, UCN2, NAP1L1, SLC39A5, RNF10, RPLP0, NUP35, SUMO2, NFE2L1, UBE2D2, PDIA2, PDE2A, ZMYM5, NDUFS5, ZNF207, RPS4X, IGSF5, ZCCHC14, WDR3, VWCE, MYO5A, TRAPPC2, OR2A7, ZNRF2, UBE2M, USP33, ZNF354C, USP39, TRIM2, TK2, CDK17, NDUFB8, SMDT1, UPK3BL1, TMED3, PCDHGA12, TMEM242, STX12, ZFYVE19, FRS2, PXDNL, TPTE2, TTBK1, GALNT14, U2AF2, LRRC37A2, GPR35, DOCK3, PAGR1, ZNF532, SLIT2, MLF2, TMPRSS7, LDHB, ZFAND2A, UBA1, PRDX5, PRELID3B, ZEB1, QRICH2, NOP2, ST7, SNAPC3, UBA7, TAPBP, ELOB, CTNNB1, RPS6KA2, PPP1R26, KMT2E, NCKIPSD, PSMC2, TYW2, CYRIB, PRKCSH, MGRN1, NUP205, VCPKMT, NGF, POLR2A, TTC33, RTCB, IL17RA, SLC35A3, PBX4, PRPS1, XK, ZDHHC1, PHF23, NSA2, TAF15, SYNPO2L, ITCH, ZSCAN2, MAFK, TNRC6B, CCDC81, GALNT16, CTNNBIP1, ZNF707, PELP1, ARHGEF19, MYL6, SPCS1, MZT2B, RASA4B, TUBA1B, DPH2, MAPK8IP1, RECQL4, RHBDL2, FOXR1, POM121, VWF, CAVIN4, HTATSF1, PLPPR3, IFITM10, PER1, AMPD3, SGO1, NAA35, SF3B4, RHOT1, GRIA2, SUCO, ZNF765, RPL19, TMEM258, LRP1, LAPTM5, TSPAN13, PSIP1, NARS2, NBPF12, IGDCC4, CBX3, PLEKHA8, MVP, MSL1, TNNC2, RNF122, SGSM3, TCF25, PROK1, PSEN2, ZNF443, UBTF, POLA2, HPX, SSC5D, UBE2W, DRC5, THOC2, LGALS9, PHYHIPL, RPS7, TCAP, RPL38, RBM28, EEF1G, JOSD2, UBL4A, PARP6, DEDD2, POLR2F, MYO1C, TCN2, RFPL1, LAMTOR1, PDXP, PNRC1, PTPRS, TCEA2, MRPS23, PSMD11, LPAR2, PNMA2, GAA, PGM1, CAMSAP2, METTL3, NRL, PCDHGA7, TGFBRAP1, USP37, ZNF512, PCBP4, TMEM120A, TMEM126B, TRPV2, NFKBIZ, ZSWIM1, RPL35, TSFM, MED22, SCAMP5, SMG8, VSTM2L, NEFL, ZBTB2, FAIM2, TMF1, TTYH2, WDR47, B3GNT7, RAB11FIP3, TMEM219, TIMM23, OSGIN1, RAD51AP1, ZBTB4, ZNF8, TPCN2, ZC2HC1B, STMN3, VGF, IKZF5, UFSP2, TMED8, YWHAG, MRLN, NAE1, RBM42, SDHAF2, DNAAF10, SSB, ZNF709, PXMP4, NLGN3, ELK1, RNF112, YARS1, RANBP1, ZW10, PAIP2, NFXL1, STON1, THRA, CRIP2, RHEB, IL11RA, SLC24A1, PDSS2, ZNF782, PHC2, SHPRH, MRPS10, PRKAG1, SDCBP2, TPD52L2, TNFRSF13C, OAZ1, OS9, CFAP206, CCDC77, TMEM69, ZNF326, SRP14, IGLL5, VPREB3, ZNF430, OGA, KMT2D, ELAVL3, SRCAP, NDUFS7, UBE2L3, RHNO1, UBR5, PCDHGA5, MPV17, ZBED11, RDH5, SLC27A4, TRAK2, SNAPC4, CHMP1A, ZC3HAV1, SSBP2, OTUD3, PCDH1, RBAK, ZNF595, DDX1, NBPF3, CHN1, CLDN12, FNBP1L, PLP2, NSL1, OPN4, PIBF1, HBS1L, RCCD1, TRIM3, TSEN34, HOXB13, MAP1B, DLG4, TBC1D23, SNCB, KLF7, NR1H3, VPS36, PGD, SUPT20HL1, PCDHGA3, NOP53, FIGLA, PRIM1, STAT2, ELOA, SF3A2, RABL3, SCN3B, LBX1, LVRN, NDUFV1, RHOXF1, RAB3IP, AKAP8L, MAPKAPK5, RPLP2, SYNGAP1, SRP9, CALR, ZNF736, FCHSD1, TINAGL1, CLU, RABL6, GPRIN1, KDM1A, GNG2, PDLIM3, YWHAE, MEIS2, WDR13, VPS33A, ZNF490, ZNF605, FOXO6, NALF2, USB1, OGFOD2, PCDHGC3, SCARF2, RPS27A, ZNRD2, SRSF6, MED31, ZNF606, WDR11, PWP2, MMP23B, KIAA0930, MAP2K1, KIAA1549L, TEX30, RPLP1, TIMM44, CCNJL, PSMA4, ZNF354A, TUBB2A, COMMD7, ZMIZ1, PTOV1, CALHM6, PLEKHH3, SCG5, TTC39C, HELQ, MCCC1, EFR3B, DYNLT2B, TMEM164, LPAR5, SP100, BRD2, UBC, CIC, SCCPDH, PTPN5, TSLIG1, RNF168, ULBP1, HDAC6, PLIN3, GFRA3, SLC35F6, GRIK5, SHMT1, TF, CNOT6, PMS1, PCDHGC4, NEGR1, PHKG1, MFSD11, SLC25A51, WSB1, INTS5, HSPA4, PARG, MED24, USP4, TEX101, ZFP41, PHF1, POLM, USP22, TXNL4A, TRIOBP, RPL39, NDRG3, TSPYL1, PRX, OPRD1, STXBP4, PXDN, LRRC4C, PSMG1, POGZ, MAP1LC3A, PCLAF, PLEKHG5, NICN1, TBCD, SNRPN, PIP4P1, PCDHGA9, SAFB, TM9SF1, STMN2, DUSP2, CYB5R1, SLC35E1, HSP90AA1, RPL34, CCNA2, HOXC9, SDHA, ARB2A, WNK1, SPDEF, TBC1D2B, WTIP, MTMR9, STRIP2, MOB3A, TESC, USP49, MTHFD2, NUDT21, NDRG4, KMT2A, HSP90AB1, SEC61A2, SUCNR1, MAGEB17, LRRC37A3, NPIPB6, SLC38A8, EIF3K, UFC1, TUBB, NOD1, STX16, PLA2G6, ST3GAL3, TUBB3, UBA2, SLC16A8, MNAT1, TMSB4Y, ZER1, ZNF572, PBRM1, ZFP14, C1orf198, NFU1, RABGGTA, SDCCAG8, MSANTD2, TBP, THUMPD3, PIAS2, SRA1, PIWIL3, DPYSL3, UNC45B, KLHL13, MDP1, VPS37B, MYORG, EEF1A1, GDI1, ORMDL3, MRPL58, TMEM31, VIPAS39, PSMD6, TXNRD3, PRR5L, SHMT2, KIN, RAD50, VAMP3, NUDCD3, LAMP2, BEND5, ZNF142, ALDH2, TINCR, RPL7, CNN3, SMC1A, NUMA1, MAEA, TMEM255B, MFSD1, RASGEF1B, TUFM, SELENOW, RNF135, ADGRD1, FAM111B, TTC7B, NFYC, RPL27, RANBP17, TMEM79, PRKCB, PTPRR, ZUP1, SYN2, YEATS4, POLR1F, KAT8, TMED4, GAL3ST4, TMEM238, TMEM151B, ZHX1, TMOD1, MAPT, NSF, PAOX, TVP23B, TEFM, FOXK2, ZNF544, KIF5A, PPIL2, UBE2D1, MRPL50, MND1, SERPINC1, CRIP1, HDAC8, TECTA, SURF6, ZNF292, SPATA33, PRR14L, MOAP1, TMEM185A, AFAP1, EXOSC7, PELI3, UNKL, UQCRC1, SLC41A1, STAR, VAMP2, TCTN2, PDLIM5, PSPC1, NOX5, SLC2A11, XPO7, UCHL1, AHI1, SLC29A4, SYNJ2BP, TXNDC9, POLR2C, ZC3H4, SMG5, PLEKHA3, FZR1, SUZ12, MAP4, ZMAT2, PSMB10, MLLT6, SFPQ, RNASEK, MYCN, STRADA, PAQR8, TMEM86B, VPS33B, SYCE2, NPIPB9, P3H3, TRHDE, PRSS56, HOXC10, TMEM190, WDR6, RPL22, SSUH2, PI4KA, TBC1D24, TRIM33, SLC28A2, RAB38, INA, SIRT2, SPDYE3, XPR1, ZNF774, VAMP1, ZPR1, NCAM1, LY6G5C, NAV1, PTMS, UCHL3, SH3BP1, PLXNA4, TVP23C, MAP3K11, PIP5KL1, ZDHHC5, SSR2, TXN2, SMARCA4, RPL14, ZNF501, SAMHD1, RIC3, RAB3A, LRRD1, IL17RC, NCK1, KIF27, TSC1, MAP1S, MANEAL, HNRNPK, NPY, SPIRE2, TUBGCP2, TFE3, RTKN2, HSPA4L, EFNB3, NABP1, CYRIA, EEF1AKMT2, RPL31, ZDHHC15, HAND2, NUCLEOLIN, FAM221A, MOB4, TMEM129, SLC37A2, CTDSP2, ZNF576, PTPN23, TCP1, IQSEC3, ZNF493, LRRC37A, CRCP, PCDHGB3, NYNRIN, PGLS, MAD1L1, TCP10L, TBC1D22B, USP35, SMCO3, MAZ, PEAR1, PKNOX1, OGG1, NETO2, NINL, TRPV1, C19orf47, UBA52

Column: table3.xls-TopHat-Fusion-gene1
Caption: Click here for additional data file
Genes (634): IK, FBXO44, PARP1, ABCE1, SLC31A1, BNIP3, HSF5, KDM4B, API5, DLGAP2, CHCHD3, HNRNPC, ADH5, AKAP7, GALNT7, BTBD10, RPL3, GLUD1, GDI2, RPS21, UBE2S, RAB1B, ELK1, DNAJC8, EIF4H, KIAA2013, CHD2, RRP7A, TDG, PTPRG, FMO4, CDK5RAP3, LCP2, PPM1A, CPE, SUCLG2, NMBR, HNRNPR, RBM10, H3-3B, MSN, KATNAL1, MRPL19, GAPDH, CPLANE1, KCNAB1, CCDC88C, FEZ2, GNA14, ACO2, ANK2, AGAP2, PHB1, YWHAE, RHOT1, CIAPIN1, NDUFB4, ATXN2L, ACADM, ATP23, ANGEL1, CPSF6, DRC9, MRPL21, RPL37A, ADGRL2, ARVCF, RPS13, TCP1, FAM13A, PCOLCE2, DRG1, STK24, DDX23, PPIB, CCNJL, AK3, RPL14, ANP32B, NR1D1, HNRNPH1, SDHC, MED16, PDZD11, ASRGL1, TCF3, GNG10, APBA1, FLYWCH1, CHCHD6, ACTR2, CARMIL3, DSE, RNF167, WBP11, APOO, PUS10, CDK2AP2, PLPP4, CPM, CD63, CYP19A1, MRTFB, AKAP3, ABCC8, MAGI3, NBAS, CCND1, FLVCR2, PES1, PTPRR, RBBP4, RPL19, EEF1AKMT3, HSPD1, CACYBP, CCNI, TRAPPC2, FMN2, RNPS1, MTHFD2, NBPF20, CNRIP1, EEF1D, KHDRBS3, GPR62, KCNH1, RPL4, MEIS3, PSMA6, EIF3L, ACOT7, DNAH1, DENR, PIGK, CDC20, NR2C2AP, BRD7, DPYD, MRRF, MDM4, GHR, DEF8, RPL17, KDM4A, LBH, FAM47E, PRPF39, CUL3, SYNCRIP, ATF2, SKP1, NSUN5, PDCL3, PTEN, DCTD, ATAD1, TVP23B, DPYSL3, SP100, UQCRH, SUB1, HYPK, CIBAR1, ATP1B1, EFHC2, ZDHHC20, DLC1, MICOS10-NBL1, MYCN, PCNA, HDAC2, ANGPT2, ACLY, OPHN1, ARL5A, TUBB2B, MORF4L1, IRGM, PKM, DNAJB11, FMNL2, PRKX, CS, ADGRE3, CAPN1, TUBA1A, ABLIM1, SET, EFHC1, FAM91A1, RRM2, GRK3, DOCK11, SCD, HNRNPAB, CBX3, COX20, HNRNPA1, OXR1, GOLM2, PSME3IP1, RWDD4, GOLGA3, CENPC, HIGD2A, BAIAP2, EIF4E3, RPL30, RETREG3, SFPQ, CCT8, TIMM8B, DYNC1I2, NTM, CYB561, ANTXRL, HSP90AA1, PCDHA1, HACE1, H2AC6, UBE2D3, PTGES3, ECI1, PPP1R42, ACAA2, DNAJA1, PFN1, DHX9, STMP1, ELAVL2, HSP90AB1, ACTG1, LDHA, HSPA8, LAPTM4B, ETF1, HMGB2, AP4M1, ANO4, TMOD1, SRP19, ICA1, ALK, CDK4, PEBP1, ATR, RPL5, MAPK11, PJVK, SLC25A51, IGBP1, RAP1B, AP2B1, MIGA1, HEXB, PTMA, ICMT, ERP29, FAM222A, CCDC144A, FTL, ENTR1, HADHA, B4GALNT4, CBR4, NME1-NME2, IL6R, NDUFB9, SKA2, RAB11FIP4, FRAS1, ELK4, ARL6IP1, AURKB, HSPA9, GNAS, DMTN, AP2A2, DAPK1, IGLL5, CD58, CCDC82, ATP6V1E1, CAP1, ARHGAP21, HSPB1, CYP4F22, CCT6A, JMJD1C, HNRNPK, APIP, TTC3, PILRA, MYEOV, PIP4K2B, ZFYVE9, RPS14, STX6, HMGN1, GNAQ, EEA1, RPL24, EYS, CTSC, CCDC90B, HSP90B1, EIF2S2, MPRIP, GABBR2, EIF4A2, EIF5, ADCYAP1, CLIC2, ACP1, NDUFA9, AKTIP, VTI1B, KCTD10, RPS17, RPL34, PIP5K1A, C11orf58, ARIH2, B4GALNT1, EDARADD, ALYREF, SERBP1, NAPEPLD, KHSRP, RRAS2, JAM3, CARM1, FRMD5, MEGF8, VDAC3, ZNF746, MYT1, CPEB3, FOXR1, SLC35A1, SNRPC, BZW1, FAM149B1, FXR1, CROCC, ATP6V1F, CNOT10, MOB4, COX7C, LDHB, LYZ, PACSIN2, TMEM14C, NAP1L1, MFF, ATP2B1, CDH18, NIP7, UBE2M, BMPR1A, DGKZ, NBPF8, ZNF101, RASAL2, CTBP2, BMPR1B, PXYLP1, LRRN1, RPS4X, RPF2, RPL10, CACNA1B, LYPLA1, BASP1, CHCHD2, CTDSP2, MATCAP1, PSMA2, ALG11, COPS8, ANXA2, DSTN, DGKI, GAB2, CEACAM3, KIF4A, HNRNPA3, ARMCX5-GPRASP2, KLF17, NBDY, PI4KA, GALNT14, ATP5MC2, PDE10A, RPS24, FTH1, BBS9, ATP5F1A, LCOR, CD80, RTRAF, ADIPOR2, CWF19L2, CYRIA, BTF3, SINHCAF, CKS2, LAP3, NACA, MKRN1, CHMP5, FJX1, FHL1, AMBRA1, SDAD1, XTBD1, CSDE1, PABPC1, RUNDC1, APBB3, PCDHGA1, KNTC1, CTDNEP1, RIC3, AMD1, RAB13, IRAK3, CD52, HMGB1, LETM1, ACTL8, H2AZ1, TVP23C-CDRT4, IL7, BEST1, DNAAF9, NEBL, SCAF8, RAD51C, XRCC6, CHGB, AK2, ADGRA3, AEBP2, RPL41, MAP2K4, SAP30BP, MPPED2, FAM89A, MMAA, RIPOR2, C8orf44-SGK3, NSUN3, CDC42BPA, ARPP19, FAN1, ARHGAP36, CHRFAM7A, SPATA33, AKIRIN1, GTF3C6, CHMP1A, LUZP2, RAB1A, BCL2L2-PABPN1, ARL10, RAB3IP, EIF2S3, DNAJB4, KCTD2, CYP51A1, GABARAPL1, LRIG3, LAMB1, SBF2, DDX18, MRPS18A, SEPHS1, FRS2, NOP53, HNRNPL, MZT2A, CPA6, BANP, LSM3, PPP6R2, ABHD2, C16orf96, ARHGAP44, EPB41L4A, RBM5, TBCA, AHRR, ARMC10, CLIC4, SNRPF, RPL32, RPA1, C1QA, M6PR, LDLRAD3, ARPC3, DNAJC9, EIF1, PFDN1, CLEC2L, EEF1B2, ERAL1, HNRNPCL1, ELOC, CBX1, CCT5, UQCC6, RBM14-RBM4, HDAC5, ACTR3, RAD23B, AGBL5, BCLAF1, KHNYN, STIP1, FILIP1L, TMEM14B, ADRA1B, ARL14EPL, CELF4, COL1A1, CEP57, EFCAB13, PPIA, RAMAC, ATRN, EZH2, EIF3E, TEDC2, RBM17, TPI1, NME2, RTL9, FIMP1, CHD1L, HNRNPD, OSBPL6, CD74, STEEP1, FSCN1, ACACA, TPT1, CALM2, CCDC62, ELF2, ALDH7A1, HSD17B4, ARL8B, ATG12, NECAP1, WDR82, ARID3A, BRCC3, IARS2, UBE2E3, PRG4, GOLGA2, APBB2, YBX3, GLRX3, DNAJB6, SMARCE1, VDAC1, COL3A1, BMX, CLPTM1L, DNAH6, MAD2L1, RHOQ, EFCAB5, DNM1L, GABRB3, PCNP, CREBL2, RTN3, ZNF417, ALB, CSMD1, RPL35, PCDHA12, IFITM1, BTN3A1, DDX42, ATP1B3, EXOC5, ALDOA, DDX56, PLB1, IPO7, AP3B2, HS2ST1, CEP152, CTNNA1, PSME2, ASIP, EMSY, DENND1B, EFCAB10, DDX1, HNRNPU, GARIN2, C14orf39, RAB6A, NOC2L, ZC3H11A, SLCO1A2, RPS23, ADGRG7, ADAMTS2, MGST1, RPS6, CIC, ADRB2, DVL2, LIMS1, MXRA7, KCNMB3, RPS27A, UBQLN4, CDH13, ATP2B4, ICA1L, INTS6, RBMX, ADGRF5, ACTB, DCAF11
